Paper: PMC9092724
Gene lists read by software from the paper's tables and supplementary files (Rummagene). Names were converted to human gene symbols, whatever the organism studied; row order is not kept.

Column: 13059_2022_2677_MOESM6_ESM.xlsx-Table_S5-Table_S5_List_of_significant_PseudoBulk_differentially_expressed_genes_in_CMS_from_malignant_cells_CMS_1_MSS_only
Caption: Therefore, we further investigated CMS1 MSS tumors (Additional file 1: Fig. S9, Additional file **6**)  Additional file 6: Table S5. List of significant Pseudo Bulk differentially expressed genes in CMS from malignant cells
Genes (25): PCSK1N, RUBCNL, GCNT3, HLA-DPA1, WFDC2, ASCL2, HLA-DMA, PTMS, SERPINB5, HLA-DPB1, HSPA1A, HLA-DQB1, CRIP2, RBP1, DEFA6, PCCA, LRMDA, LY6G6D, MST1R, PCSK9, HOXA10, TMEM176A, CRIPTO, GSDMB, ZNF503

Column: 13059_2022_2677_MOESM7_ESM.xlsx-Table_S6-Unnamed_4
Caption: identified potential heterotypic interactions of cancer-associated fibroblasts (CAF) within the CRC microenvironment [18, 19, 2**7**]  Additional file 7: Table S6. List of significant differentially expressed genes from Fibroblast
Genes (1574): COLEC12, ROBO2, CTSB, MMP14, NCAM2, TEAD2, LMTK1, TNFAIP2, MMP23B, GINS3, SHISA9, XBP1, TMEM255A, ADGRG6, C3, OLFML3, PTGER2, PRPSAP1, ROCK1, RIGI, AKR7A2, ARL4C, IL15RA, CYBRD1, ITGA5, PIGU, RPS3A, UACA, HPCAL1, NOL3, RCAN2, ZNF836, ARHGAP31, CCDC152, SASH1, ASPA, EEF1B2, MXRA5, H2AJ, NUP133, PPP1R12B, KCTD1, DLL1, DEGS1, FBLN5, SKIL, EMP3, EFHD1, RPL13, ERRFI1, SYBU, TNXB, CCDC3, FIP1L1, PIM1, SEPTIN11, MMP19, GULP1, CPQ, HSPB1, NR4A3, AIG1, MOB2, TMEM38B, DAB2, TECR, FHL5, BDH2, HSP90B1, EHBP1, S100A16, PDLIM1, SLC27A1, CDC14B, HACD4, RARRES2, ARPC2, DDR1, IRAG1, NPC2, FAM13C, RPL4, TMEM175, SMIM5, CD99L2, ITGA11, TPCN2, TTC28, MYOT, TCF21, MYL6, ANTXR2, CXCR4, TRIM22, SCARB2, ARSA, TSPAN12, COL8A1, SLC40A1, LIMCH1, TYMP, GPC6, RPL39, PTK2, RPL12, S100A13, ITPK1, ITM2B, ANO6, ID2, ATP2B4, SEPTIN4, MTUS1, MAMDC2, PXN, PRICKLE2, MFAP5, SMAP1, AKAP9, ENHO, PXK, GCDH, HES4, INHBA, ABTB1, NCSTN, LMAN1, SYTL2, CARD16, SYNPO, PPP2R2B, CXCL12, SH3BGRL3, SH3PXD2B, NTRK2, COL4A5, ERGIC3, CEBPD, OSTC, LIMD2, UQCRC2, MFAP4, COX4I2, RPLP1, NSG1, TPM1, COL11A1, ABI2, PPIC, CTSH, WNT6, FOXS1, JAG1, TACC1, LAMTOR5, MTDH, APBB2, MAB21L1, LURAP1L, WWTR1, UBE2G1, PLCE1, WDR86, FSTL3, NEXN, PPP1CC, MYO1D, EMP2, CISD1, TRABD2B, LMCD1, EPSTI1, ENTPD1, DRAM1, IL6ST, CTNNAL1, ALDH2, SULF1, CYTL1, BMP4, PTCH1, CLASP2, TNFSF10, CNPY3, LSAMP, SLC6A8, CMTM5, PPIB, DAD1, NT5DC1, CMIP, GALNT18, PPP1R1B, FAP, COBLL1, DNASE2, GUCY1A1, PBXIP1, IFIT1, MGP, PHLDA1, GDI1, RGCC, KANK2, RPS18, KIAA1217, UCHL1, VCL, RNASE1, FN3K, DDHD1, CNN2, SEPTIN6, ZEB1, TSPAN11, RARRES1, TACC2, ITPR3, CRIP2, SULT1C4, CNNM2, SLC16A3, PLAAT4, LMBRD1, STK32A, ANTXR1, RSU1, KDSR, LPAR1, LMOD1, FGL2, ANXA2, OST4, CAPZB, AHNAK, SLC25A25, ARHGAP42, VPS13D, RHOBTB3, DAAM2, RPS5, NFE2L2, RPL13A, RPL18A, PLAU, APOE, ANXA5, LAMP5, H1-0, RGS10, ERG28, CPM, BST2, CHCHD10, PLEKHG2, CXXC5, ERLEC1, PFN1, SORCS1, GASK1B, DCHS1, KIAA0040, ABCA3, ATM, MAPRE2, ZFAND5, SFRP2, PACSIN2, TRPT1, FOXO1, MEGF9, PPIA, DSTN, SCAMP1, ITPR2, AOC3, SOD2, RPL22, CA13, ITGA6, CPD, CRIP1, RRBP1, MMP17, S100B, COL3A1, ZNF106, ASPN, TPT1, SEMA4B, METRN, RARB, MAP3K20, NEURL1B, TFPI2, MPP7, PPP3CA, CADM4, RPL19, P2RY12, DCN, LRMDA, HEYL, IGFBP5, MMP2, SLC25A4, CD82, FCGR2B, ENPEP, LEPROT, WNT5A, FBN1, HOXB3, AP1S2, MPZ, P4HA2, FOXP1, EMD, OTULINL, ANGPTL2, ADH1B, RPS21, SYNPO2, RPL18, NIBAN1, TNRC6B, PSAP, IQSEC1, LMNA, TSPAN2, MYDGF, TMOD2, SESN3, CH25H, C1orf54, DMPK, ECRG4, GFRA3, UBA52, CADM1, SLC25A37, GPX8, SKAP2, RPS19, SCYL2, GNPTG, ROR1, RPS12, HLA-DRB1, ITGB1, NPTX2, LXN, CTSK, PTS, MFAP2, FLNA, AGPAT5, C3orf70, OTOGL, C1RL, SGCE, GUCY1B1, ACTN4, MRTFA, HSPB8, DAG1, WIPF1, TNFSF11, CDC42BPA, LRP1, HLA-F, PDIA5, PRCP, ADAMTSL3, ABLIM3, SLC6A6, LRRN4CL, IL7R, PERP, HSPG2, AGRN, CAV1, MTMR10, SORBS2, SLC7A2, TTC32, HIGD1B, EIF3E, BSDC1, CTSF, GADD45G, CAVIN3, TGFBR1, RPS13, PITX1, HPR, YBX3, WARS1, EEIG1, CBR3, ABCD3, ACAN, LDLRAD4, SIPA1, NRP1, BMP5, NUCB1, EBF1, PRDX4, ISYNA1, EPB41L1, PLIN2, FKBP10, ACP5, CFD, TMED3, FAM174C, COL6A3, DIAPH2, SELENOP, IGFBP2, ASAH1, ABLIM1, BPGM, EGFL8, NUDT4, GPR146, SEC62, RBPMS2, SYT10, PON2, UQCRC1, SORBS1, CTNNB1, LPP, COL4A2, CHD7, AKAP19, KTN1, EMP1, SLC44A3, TIMM17B, YIF1A, VAT1, HHIP, MYC, ENPP2, HAND2, LAMA2, RNPC3, PDGFB, RPN1, HLA-A, S1PR3, GPSM2, HSPA12A, PTPRK, GAMT, KCNJ8, PDPN, SPON2, FTH1, PDE3A, SVEP1, CLIC4, COX7A1, ARHGAP29, PHF14, FXYD3, SSPN, DSE, TRAK1, P3H2, ZMIZ1, SQSTM1, IL11RA, SERPINI1, TSC22D4, DEK, BCL2L1, S100A6, SCD, VPS16, QSOX1, C1R, PPP1R12A, ZDHHC1, NEK6, SBSPON, SEMA5B, DST, NOTCH3, SIGIRR, SMC6, PTGIS, ZMAT3, CLIC1, BCL2, ANGPT2, BHLHE40, MTPN, HDAC5, NFIC, CRYAB, PLLP, MT2A, PID1, MARVELD1, RPL30, RPL35A, SLC44A2, ADGRB3, LBH, POMT2, RPS9, TENM3, LRAT, UNC5C, ANXA3, NR2F2, ANKH, NINJ1, PDLIM5, KIRREL3, PDGFA, VSIG10, ATP6V0E2, SELENOM, ADAMDEC1, VWA1, TMEM123, PCDH7, FBLN2, LGI4, C1QTNF2, SCPEP1, ITPR1, GPR4, KCTD12, BEX4, PLEKHA5, PLXND1, RGS7BP, SLC1A5, HSDL2, TAGLN, TAGLN2, RPL21, PLAUR, MSN, SLC25A13, ADM, LAMA5, PTPN12, CES1, FEZ1, GJA1, RGS2, PDGFRA, SUSD2, COL4A1, RPS14, TMEM200A, PDGFD, TNFAIP3, ISG20, CCDC107, IL32, TMEM147, TOB1, USP53, SIPA1L2, RPL37, AKR1A1, ELN, CCT8, C2, PTPRM, PCDH9, ALDH6A1, NCAM1, RPL29, ZFHX3, CAB39L, DYNLT3, RTKN, GPM6B, RPL10, KLF9, TUBA1A, PRKAR1B, SYPL1, RPS6, ERBB2, AKIRIN1, KCNMB1, COBL, F3, KDELR2, RDX, ATPAF1, TUBB6, GTF2I, COL6A1, LRRTM1, INO80C, EPHA3, FSCN1, ADCY3, HLA-DMA, P2RX7, SERPINE2, TMEM176A, PPP1R16A, ARHGEF26, JAK1, DUSP5, INPP4B, AK5, CCR10, AEBP1, ECM2, ID1, PLS3, TPM2, MBOAT2, S100A4, ITGA4, HTRA1, ADARB2, MT1E, MDK, HLA-DRB5, PDLIM4, SH3BGRL, ALCAM, NREP, RPS16, F2RL2, APOLD1, OLFML2B, MTR, KLC1, CTNND1, SCML1, SYNM, PCOLCE, SVIL, ATP5ME, FAXDC2, MARCKSL1, COL12A1, NLGN4X, PRKAR2B, GPR155, SH3BGR, PRKAR1A, PLXDC2, PCMTD2, ARPC5, RPL23A, RPL26, KIAA0930, SCN9A, TGIF1, PCSK2, RPLP2, ATP1B1, IGF1R, NKAIN3, CBR4, RUNX1, CLEC11A, SUN2, EBPL, COL5A3, FKBP5, SEMA5A, MIA, TUBB2B, RPL11, GMFG, SLC25A3, CDKN1A, HLA-B, SAMHD1, RNF180, GREM1, PDIA6, ACP1, ZNF430, ZFP36L2, RPLP0, SEC24D, TXNL4B, HES6, SEMA3C, SRGAP3, CREG1, RALY, WSB1, SRPRB, RETREG1, CRTC3, COL14A1, PLAAT3, LRRK2, ADAM23, ARHGAP10, FILIP1, PDE8A, SFXN5, SRPK2, MAP1LC3A, CDH11, SSR3, SSR4, AFAP1L2, DOCK5, B4GAT1, ITIH5, GATM, RPL5, FKBP9, UFM1, PPP1R14A, QKI, LRRC32, RASAL2, NUPR1, DEPP1, ACSM5, TINAGL1, PDGFRB, INF2, GLMP, CNP, TGFBI, ABCC4, ITGAE, TCEA3, MYLK, ADK, PDE5A, FBXO3, RNF13, SLIT3, YPEL2, HIF1A, TGFBR3, IGFBP7, GEM, PDIA4, TMEM70, DPP7, ARHGAP17, KIAA1755, NNMT, CADM2, ADGRF5, NAB1, GPC1, IRS1, RPL38, CENPP, CARHSP1, CADM3, EPDR1, RPSA, ABI3BP, AGO2, ALDH1A1, HNRNPA2B1, LIMS2, TMEM168, H3-3B, FGFBP2, EMILIN1, STEAP4, GSN, FST, TM4SF1, CNIH1, SPECC1, URGCP, DKK3, RAPGEF5, LOXL1, RHOQ, POSTN, EDIL3, MEGF6, NRIP2, ATF3, SMOC2, B3GNT2, MPST, MRC2, PYCARD, LGALS3, HEY2, MGST3, CALM3, CSRP1, SMPDL3A, ECHDC2, FOXN3, PPP1CA, LSP1, NIN, MARCKS, CLU, CDKN1B, SH3BP5, TSHZ2, KCNA5, ALDOC, RFK, OAF, CRYL1, SH3BP4, TMX4, ANAPC4, PTK7, PTN, CHD4, VCAM1, USP44, ID3, ST6GALNAC2, TMT1A, NGFR, RB1, ARL2, SFRP5, CXCL14, NBL1, ADAMTS1, SELENOW, LEF1, ATP6V0D1, PRDM1, SHMT1, SEMA6D, TNFRSF12A, CIRBP, PLAT, PIM3, CALM1, ZNF536, DNAJB6, CHADL, BAG4, NDUFS7, SYNE2, HEBP1, ATP5F1B, DPYSL3, JUP, ATP5MC2, SERPINB6, IDH2, ANXA1, CERCAM, SRGN, CMTM3, TMEM176B, PRIMA1, IGSF11, SPATS2L, ADISSP, ATRAID, FRMD6, RIN2, GRAMD2B, IGFBP6, IL34, SECISBP2L, RGS9, SORT1, NET1, ALDH3A2, SELENBP1, MCAM, ADAMTS9, TMEM258, ARF4, TLE1, YWHAZ, TMEM9B, ACADSB, EDNRA, VEZT, FAM120B, PCDH1, LRRFIP1, RGS11, SRSF8, LINGO1, PDK4, ERBB3, TMEM119, RGS5, WNT2, NID2, COMT, MAPK10, PROCR, TSC22D1, KLHL23, DLC1, ANKRD33B, LAMA4, TRAF5, NFKBIA, HMCN1, RAB24, RORA, ARSL, RAC1, PRNP, DMXL1, IFIT2, EMID1, DNM1, PLTP, PGAP4, NDUFS2, CXCL1, ITGB4, ZBTB38, RELN, TIMP1, LY6E, MCTP2, RALGPS2, APOD, RPGR, RASD1, SNCG, BGN, PAWR, KLF6, TXNRD2, GET1, FABP5, HSD17B2, EHD2, NICOL1, PLBD1, CTNNA1, DNAJB2, OR51E1, HMG20B, COL21A1, FGF7, CD63, DESI2, SNRK, THBS2, ATP6V1D, IGSF8, SMTN, UAP1, KRT18, SELENOS, SHC4, PCMT1, PMP22, C1orf198, RPL6, FGFR1, TRPA1, CBLB, SGCD, FCGRT, ENAH, RBP1, FOXF1, NAV1, GNG2, SERPING1, PTGFRN, MT-ND3, FBLN1, GFRA2, ATP1B2, SOD1, SLC38A10, DDIT4, SPP1, P4HB, ZSCAN30, IGFBP3, RCN3, RPS15A, B4GALT6, GAA, B3GNT9, RNF130, SIRAL2, PODN, SARAF, PIP5K1B, SSR2, TXNIP, CHIC2, UBXN4, CCN2, NRBP2, ANGPTL7, CACNA1H, BIRC3, C12orf76, SFRP4, OS9, LRRC1, ARHGEF17, CRYBG3, SOCS2, SCARA3, ARPC1B, STOM, OSBPL1A, TCF4, IFITM2, RPL36, ADAP2, ATP1A2, TIMP2, LTBP3, RASGEF1B, UBA2, RHOB, MT3, CAV2, TUBG2, CELF2, TTC3, GUCY1A2, MYL9, TGM2, KREMEN1, WDR1, FBH1, PAPSS2, GJA4, GFRA1, HNRNPA1, RNF5, GOLM1, MATN2, PROS1, ZBTB20, MAL, PLN, SOX2, S100A1, PTTG1IP, PGM1, PTMA, SNX9, XKR4, CDH6, PDE9A, SLC24A4, EPAS1, RHOC, MYO10, SAT1, RASSF4, MAN2A2, P2RY14, RPS3, FIBIN, SRPX2, TNS2, NIM1K, ITGA1, SF3A1, MARCHF3, PLEKHB1, CLMP, RGS16, P3H3, INSIG1, NTM, GABARAPL1, GADD45B, MEF2D, RPL32, LZTS1, CDS2, ECE1, FAM111A, EZH1, BCAM, OAZ2, BAIAP2, ADGRA2, SCN7A, HIP1, CERS2, TLN1, CD36, MOXD1, MFGE8, ESPN, NEGR1, RTL8A, LAMP2, SORBS3, ESAM, APLP2, LTBP4, CD248, CNPY4, ZFYVE21, KIF21A, BASP1, SCARA5, TPBG, STARD13, FKBP4, BICC1, RPS2, CASTOR1, SEPTIN9, ABCA8, CFL1, KLF4, SMIM12, SPATA13, MOCS1, HSPB7, AGT, CCDC102B, KLHDC8B, GRN, FIGN, MAP1LC3B, FNBP1, ZEB2, ANG, DNAAF9, FKBP11, MAX, BACE1, ANKRD35, NUCB2, TBX2, COL18A1, CASP1, DHX36, CDH19, SPSB1, WLS, TMEM14B, CABIN1, IFIT3, BCHE, MT1F, RERG, MRPS6, AHCY, MSC, SAMD11, CPED1, CSTB, CD74, SCCPDH, EZR, GJB2, TMEM98, NFASC, ZNF181, EGFLAM, TPPP3, MRTFB, ANK3, MAGED1, CTHRC1, PAQR6, PAM, RASL11A, SOX6, BOC, FAT4, IQGAP2, CST3, MTHFD2, FXYD1, P3H1, TTYH1, RPL7, TESC, NRXN1, BBLN, HEXB, CRELD1, TRIB2, ADAMTSL1, L1CAM, RASL12, SPARCL1, FABP4, NRN1, RASGEF1C, GRIK3, GLI3, MOV10, CCN4, SLC25A6, PALLD, SEPTIN7, LPL, STMN1, PXDN, MYO5A, GBA1, ICAM1, TAPBP, ASAP2, MLXIP, ANKZF1, EIF3H, MAP3K7CL, ADAM19, CCNT2, CREB5, SEC11A, H3C1, PCBP4, RBPMS, CRELD2, ISOC2, PSMD9, SULF2, CSRNP3, TGFB1I1, TSPAN15, LOX, CALM2, GPNMB, KCNS3, HOXA10, UBE2E2, ST3GAL6, PIK3IP1, FBLIM1, B4GALT1, COL16A1, CLEC2B, RPS23, SLC39A7, SLC22A17, SPTBN1, DBNDD2, PHPT1, RPS27A, EIF4EBP2, ACSL4, SNAI2, ITM2C, ECM1, UBAP2, MAD2L2, SLC15A3, PTGIR, RCOR3, SERPINF1, ID4, KCNMA1, RPL31, NID1, MYH11, B4GALNT1, MYL12A, DENND2B, CTSS, TMEM71, CRIM1, OLFML2A, CYB5R3, RPL24, FRZB, ARHGAP26, ANGPT1, ANGPTL1, SLC5A7, STAMBP, CPXM1, ARHGAP15, RCOR1, PTP4A3, EGFL6, COXFA4L2, RPL10A, INPP5F, TUBA1B, RNASET2, PTX3, ROBO1, CXCL16, CRMP1, CCDC80, FRMD3, ALDH1A3, ARHGEF12, SIK2, ARSK, SKP1, FADS3, PHLDB1, CERS4, HTRA3, HSPA5, DNAJB4, CD302, FAM162B, CNN1, SSRP1, ACTB, LUM, COL7A1, PGRMC1, RASSF1, SPSB3, GLT8D2, HLA-DRA, SPMIP5, MEF2C, ARHGDIB, UTRN, ITGA7, GSTM5, STAT1, ANK2, SLC46A3, FOXO3, PTGDS, NFIX, AKR1B1, RCAN1, CCDC82, CCL11, AKAP12, LTBP2, BRAT1, MICAL1, EFEMP2, ANXA6, PHYHIPL, SERPINB1, THBD, ACTA2, FRMD4A, MYH9, HCFC1R1, PGD, REPS1, TSKU, SPARC, MEST, ARHGEF7, YPEL3, ARID5A, HLA-C, ATP1A1, PTBP2, S100A10, DMKN, CFH, DPT, CYP27A1, SSC5D, LAGE3, VCAN, CD9, PHLDA2, PMEPA1, CD59, FHL2, COL5A1, SYT11, PIK3R1, TPM4, ANP32A, PLXDC1, NOTCH1, GPX3, RPS24, CPE, NTN4, SNCA, COL6A2, AHR, RPL41, KCNMB4, BMP1, CFB, NDRG2, NES, CSF1, EPS8, VIM, EFEMP1, GDF15, DDOST, RFTN2, PODNL1, PDIA3, KCNE4, PRRG4, AP2S1, VASP, ZNF397, INSC, PDGFC, ARHGAP1, CPZ, FUCA2, RCN1, GAS7, PRKD1, HDAC1, TBX3, COL1A2, KDELR3, PRSS23, ANKRD29, PYCR1, RXRG, PELI1, GPRC5C, GLIPR1, C1QTNF1, GPR20, SLC25A5, CAVIN1, TSPAN4, SYDE1, KAT5, C1S, CD55, ISLR, ADGRL3, PTPRZ1, DTX3, PDE1A, UBALD1, PGF, DUSP28, MT1M, VMP1, SOX10, SREBF1, FAF2, RASGRP2, PARM1, CTSC, DIO2, CREB3L1, SGCA, SPON1, RPS4X, ENDOD1, GCLM, LHFPL6, TBC1D1, MAP1B, SERPINE1, TSPAN5, IL1R1, TP53I13, SEMA3B, SLC35F1, CHST9, MSRB3, MPRIP, KLF10, PLP1, YWHAB, F2R, CYSTM1, ART3, QDPR, ANO1, TUSC3, NOXA1, MYO1C, GAB1, SERPINA5, SLC16A4, PLD3, LAMB1, ADIRF, ADD3, SYNGR2, WNT2B, PLPP1, DUSP1, FTL, PEBP1, CRTAC1, AGTRAP, AP2M1, PSD3, EDNRB, ASPH, NRXN3, MIF4GD, TIMP4, TMEM165, PABIR1, REM1, GJC1, IFI27L2, MAF, CALD1, VASN, VGLL4, CHL1, MAN2A1, ENC1, CYFIP1, CLMN, SMPD4, DHRS3, HRC, HSPB6, CAT, APOL1, COL9A3, NRIP1, ETS2, RPL35, ABCC9, CWF19L2, FLNB, ADAM28, PEAK1, SOD3, RPS8, CDH2, PNPLA2, TMSB10, PTGES, COL1A1, AXL, MT-CO1, PCDH18, NR4A1, TTYH2, MYO1B, H4C3, ADAMTS4, MCCC1, ROCK2, ATL1, NAMPT, SH3BP2, COL28A1, CCK, RPL28, RNF149, TNS1, TGFBR2, CSPG4, CDKL5, TNK1, CSRP2, THNSL2, CAMK2G
